Paper: PMC5935738 (part 3 of 7)
Gene lists read by software from the paper's tables and supplementary files (Rummagene). Names were converted to human gene symbols, whatever the organism studied; row order is not kept.

Column: 41598_2018_25451_MOESM2_ESM.xlsx-Sheet1-Unnamed_5
Caption: Supplement Table S3
Genes (1002): MLKL, SMIM43, GOLGA1, APBB2, TUSC3, SGPP1, RPS3, ANKRD13B, THNSL1, WDR6, PTPN1, BATF3, MXD1, LGR5, TMBIM1, DCAF16, CCNT2, GSE1, TRUB1, RGS2, KLF6, AK2, MFN1, TOMM6, URI1, SHTN1, SPIDR, SLC9A6, LEMD3, EFCAB14, FBXO34, TRMT1L, BAG5, DDIT4, MEGF9, LRPPRC, SSR1, ASB6, RUSF1, PCDHB14, TAP1, ANAPC13, KIF21A, TAF1C, GEMIN6, CASC3, EMSY, CCDC80, SPN, TNFAIP8, NEUROD1, SMAD4, SDAD1, TMC7, ITGB3BP, TNPO2, ACVR2B, PCF11, TRIM13, DIXDC1, ZNF609, SKI, APLP2, POM121, NOP56, TSEN54, ADCK2, PTEN, MTMR6, ATXN7, RFXANK, TNKS, MACROD2, B3GNT5, YWHAZ, MEX3A, CCL2, CRIM1, PALD1, CDK13, PPP1R10, IPO7, CLIP2, XBP1, RBMXL1, PPP3CA, RELL1, CCDC51, EIF2AK1, SLC36A1, NET1, NEMP1, B4GALT2, FGFR1OP2, GPSM2, HMGXB4, SERF2, SLC6A8, NR3C1, YIPF6, ARPC1A, TNKS2, RMC1, PGAM4, HOXA4, INO80E, WASF2, LGALS3, CAMSAP1, BRI3BP, ITSN1, PBX3, NSDHL, ZNF707, NUDT4, ANGEL2, AGO1, FBXO30, C6orf120, ERI2, IGF2BP1, BCL11A, TRIM46, UBXN1, ANKRD13A, SLIT2, ADGRE3, NABP2, KDM4C, ACER3, DTYMK, PRDX3, TCF7L2, ATP11C, RNF123, WDR33, LRIG1, WIPF2, ABHD3, DSTYK, VWA5A, CELF1, BPTF, SLC39A6, LPCAT1, PPIP5K1, GATAD1, PTGFRN, TRIM27, RAPGEFL1, CYB5D1, TGFBI, TMEM143, PRPS1, ZNF740, TJAP1, ZNF768, CRLS1, RNF44, MAP2K4, ACVR1B, UNG, ADAT2, HEY2, RAB13, MBNL1, TIMP2, PACRGL, CD164, FNBP4, TPGS2, NT5E, PIGN, VMA12, TMEM223, NCOA1, ARFIP2, EEF2K, RPS6KC1, L3MBTL2, HINT2, FSAF1, PPP1R14C, SMIM15, NQO1, CIAO3, KMT2A, U2SURP, RHNO1, NUF2, PCNX4, HNRNPA3, C2CD2L, PRKACB, IGFBP4, ADAMTS3, BRWD3, SCARA3, AIMP1, CCDC117, WRNIP1, POLR3A, DAD1, CYB561D2, SCD, ANTXR2, PSMB7, TOPORS, NAP1L1, GPBP1, NUP210, MAP3K5, ILRUN, CTDSPL2, MLLT10, CYFIP1, ISM2, RPRD2, FAS, AAGAB, ZEB2, TAF15, CBLB, MAZ, SRSF7, TMEM219, ENO1, RPS6KB2, DDX11, GTF2I, CCDC126, TRAFD1, CSGALNACT1, HNRNPLL, ZNF281, PEX14, CUTC, HMOX1, AKR1A1, SEC14L1, ITPA, GID8, ZNF317, MCF2L, ACTR2, RNF157, GPNMB, TRIM37, SLC16A14, KIF18A, TSHZ3, MPC2, GBP2, LPGAT1, PTPN9, LDLRAD2, SKAP2, AGPAT5, PLEKHF1, GNB4, AP2M1, SAT1, PMAIP1, TMEM214, SAMD5, ITGB8, CCNA2, PLA2G4A, NENF, NCOA7, TTC9, ZMIZ1, DFFB, ZNF672, UBLCP1, PRPF38A, RRM1, FAM117A, CLSTN3, MTMR14, DNER, LRRC1, SERPINB9, RMDN3, TUFM, CHD7, SELENOI, MAP3K7, TMEM101, OAS1, TNFRSF1A, HDAC4, H3-3B, STAT1, CZIB, CSRNP2, CEP350, CAMTA2, PRTG, CPEB1, ASAP2, HECTD1, GHITM, ARMH3, TYRO3, UBE2Z, DCUN1D4, PDSS1, KYAT3, ENPP5, RGS12, SUCO, SLC75A1, MTMR1, ARL1, WASF1, PHF13, PPM1L, SH3KBP1, GFOD1, AMOT, POLR2H, DUSP16, EMP1, SLC7A2, TPI1, AP3M1, MZT1, PHC2, AKT3, CCDC47, MAN1A2, DDX49, RHEB, YTHDF2, TTYH3, FAM89B, TTL, C17orf58, ETS2, UBE2G1, TAF4, MLX, THSD4, FBXL19, ZNF652, B4GALT5, PHF5A, PLCXD3, TMEM9B, NUDT2, PCGF5, CENPT, NAA20, CPNE3, RAD21, ECT2, FAM53C, TMED7, ANXA3, PRRC2C, UBXN2B, C1orf174, PGAM1, CERS6, TAGLN2, TBC1D12, FZD6, USP43, PHF8, TOMM20, BAHD1, TNFRSF10D, C5orf24, GDI2, ZNF236, RBM15, SLC60A1, NFYA, CCDC3, BCL7B, SRF, SCAMP5, LIN28B, ISOC1, ADNP, GNAI3, SPATA1, LGALSL, HIF1AN, POGK, DBNDD2, DLGAP4, WEE1, CELSR1, CTDSP1, LYST, GLYCTK, NIPSNAP1, UBE2Q2, CALM3, RAB28, CYCS, MTHFD2, PSME3IP1, PICALM, ETF1, ATP5IF1, WAPL, STX6, MOSPD1, ARHGEF26, KIAA0040, BTF3, NUSAP1, TENT4A, KDELR2, JAG1, FAM120A, PURB, YARS1, EFNA5, WDTC1, ORMDL3, ZNRF2, PTGS1, CBR4, FOXN3, ACTR6, RNF170, PPP3R1, KAT6A, LDLRAD3, SETD1A, WWC2, XPO7, COL4A4, UBAC2, MESP1, ARID3B, MED17, PPP1R15B, C1D, ATG2B, STMP1, SEC23B, DUSP10, HFE, TARBP2, SMG7, SRGN, EHD4, MORC3, RBMX2, ARHGAP44, SV2A, SPTBN1, RTF1, ZBTB38, ADCY7, NRP1, UBE2K, FBXW7, TET3, SOBP, CEP128, CDKN1A, CENPN, ZBTB39, ITGB1, CGREF1, NCOA4, BTBD7, CACUL1, RAB3GAP1, ZCCHC3, KIF2A, NDUFA8, ZMYM4, EPHA4, RBFOX2, MFGE8, IFFO2, PLS3, BTBD3, RPL15, PIP4K2B, NFE2L1, DNM3, HMGB2, CAPRIN1, GABPB1, SATB2, PRNP, FRAT2, CREB1, CCDC50, CIAO2A, KCTD6, SLC35F6, MEF2A, MOV10, ASB14, FABP5, TSC1, KIAA0232, MYCBP, PPARA, USP37, SYNM, VMA21, RNF141, MDFIC, FAM81A, PSIP1, FMNL2, NECAP1, UNK, TENT5A, SLC39A9, RNF38, STMN1, TGFBR1, MAGED2, EIF4G3, DCPH1, TUBD1, CAMK2N1, PDGFC, EDC3, GTPBP3, KATNBL1, RAP2B, STAG2, CCNDBP1, PABPC4L, SYNGR1, TRAPPC2L, SELENOT, BTBD10, ARMC8, TNRC6B, RAN, TIPARP, EI24, SESN1, ZNF527, LAMC1, ARHGEF3, IL6ST, STARD4, TTC31, GNG12, IGF1R, SAMTOR, DPF2, MATCAP2, HNRNPU, CAMSAP2, PEG10, BIN1, WDR26, ZNF106, HERPUD2, GTF3C4, CDKN2C, GDA, CCNJL, MRPL49, RNF19B, RTN3, ZNF398, ZFP36L2, UNKL, LIX1L, ERBB4, H3-5, ARPC5, MAPK1, MIER2, JAGN1, CCDC91, CLDND1, HNRNPH1, EML4, AGAP1, RCOR1, TMEM63B, FOSL1, ENPP2, PRRC1, CENPV, MYH10, TRAM2, VARS1, SEMA6D, GPATCH4, LRRC8E, CDK10, ARHGEF12, MON2, GTF3C3, IL17RD, MINPP1, SMAP1, USP42, RABGEF1, CDC42SE1, PCTP, TBC1D31, LARP6, CTSC, OXNAD1, GAREM1, FTL, RBMS1, SRFBP1, HSDL2, ZNF292, CREBRF, TOR1AIP1, FOXP1, DDX23, CDCA2, RAB5B, POLDIP2, PELI3, KDM3A, SLC35A4, TLK2, ANKFY1, ZDHHC16, HSPA13, B4GALT1, CNTNAP2, UTP18, PRMT2IP, NSD1, DIRAS1, ERGIC2, MECOM, MYCBP2, MSN, TMEM50B, PSAP, VLDLR, BCL9, GALNT3, CERS2, NPTN, UBE2O, CDK6, ARHGAP30, CCSER2, MFAP3, COPS7A, PURA, DENND6A, THAP11, ITGA5, TSPAN15, DRG1, MTDH, PPIF, HRH1, ASAP1, NRAS, CDK17, SNX30, GCNT2, SZRD1, RANGAP1, ADAM10, PRKD3, ELOVL4, CCN2, MIF4GD, UNC119B, LRRC59, ALG9, RAC1, PPT1, FAABTP, FBXO4, CARMIL1, TNRC6A, KHNYN, ARID5B, GNAS, C6orf62, TRUB2, POLR1G, TSPAN3, FAF2, TRIP11, AP2B1, SLC39A10, SEC11A, BRD3, ERG28, MKX, NFIB, STK39, MAPK14, ATP6V1B2, DAGLB, POMT2, SESN2, ZBTB47, CDCA7L, MECP2, KPNB1, CD80, PIP5K1A, BACH1, MALL, ALDH5A1, SIRT1, INPP5B, INSIG1, RNF11, MAP3K3, LRCH1, TXNRD1, FBN2, RNMT, MOB1B, ZNF302, MFSD1, TMEM209, COMT, SCYL3, ATP6V1A, ETFDH, NDEL1, GARRE1, RAB11A, IKZF4, CD151, SFXN3, SRPRB, CEBPA, ATL3, CEBPD, RCC2, NCBP3, ARMC5, ULK1, DDX6, RELA, SRXN1, IP6K1, BTG1, ZFP91, RPRD1B, LPCAT4, RAPGEF5, MED28, DNAJC7, SLC48A1, SRPK2, ROR2, MTFP1, KLHL42, CBX6, SPOCK1, SLC35E4, UBE2N, DHCR24, AMMECR1L, HNRNPF, LRP12, MAP1B, SLC25A37, NOL4L, CPAMD8, CLPB, PCGF1, OTUD6B, SLC2A6, KIN, LRRC57, ADAP2, ACP1, ARFGAP2, INTS3, C3orf52, MDC1, HSPG2, PRELID3B, NDUFS1, SLC2A1, RNF10, SMARCAD1, VASN, H2AX, N4BP2, WNK1, MTFR1, NDUFB5, NSMCE4A, MYLIP, LRRN2, COA7, NUS1, ACLY, USP47, EP300, ZSWIM8, PHF11, ELAVL2, HOXA9, NDFIP2, TMEM33, PPM1G, RIF1, ARAP3, SMARCC1, TMTC3, DYNLL2, STX4, DGKE, HIPK1, CBL, RPS9, PITRM1, CNOT3, SRSF10, SRPK1, EMILIN3, TXLNA, MTF2, PCNP, KIF1B, COPS7B, GATM, BMPR1A, ADAMTS5, ZNF181, PDIK1L, UBE2A, MMGT1, VGLL4, TRIB2, ELOVL6, PHF12, GGA3, TSHZ1, IQCB1, GABPB2, FSTL1, RANBP2, DHRS3, SH3PXD2A, RGS10, CNOT6L, PTMA, RAI2, KLHL13, MICOS13, PDCL, KDM6B, SAR1A, SNRK, TTC33, HNRNPUL2, PRDM11, LSS, BABAM2, SENP1, FRMD6, LGALS1, MAX, FOS, TNFSF11, EPC1, FBXO45, HDGFL3, RAB10, RNASE4, JARID2, PKD2, FRAT1, RBM4, TRAPPC10, TFG, MTURN, TRAPPC4, SAMD12, DNAJC10, SNX3, SLC26A6, APTX, RPSA, GBE1, KCTD10, RAB5C, PAFAH1B2, OSTF1, ZNF451, DPYSL3, NPNT, NHP2, OTULINL, TET2, DGKD, BLOC1S1, MSL2, GFM1, SYNE1, FKRP, PPP1R3B, CLTA, STYX, TIAM1, HMGA2, PLAGL2, MAP3K4, UGP2, ARHGAP27, YIPF1, EDARADD, CHD9, PHLDA3, DPM2, PSMA8, CYTH2, MTMR2, CSNK1E, EIF1B, ZNF615, ASB3, KAT6B, YAP1, ERBB3, GTF2B, PTPRK, GDI1, VEZF1, CD55, ANP32E, STK17B, PRELID2, MAT2A, KLHL36, WDR82, ULK2, CECR2, PSEN1, PAFAH1B1, CYRIB, UBTD2, TBL1X, TMEM250, NUDT4B, ZC3HAV1L, WDFY3, GNG5, MTHFR, BCL9L, MCAT, DPY30, IKBIP, MOCS1, RLIM, CDC42SE2, RBM25, RAB26, SLFN11, DIPK2A, MLLT6, GIGYF2, RSBN1, LIN7C, ILF3, PAIP1, KCNC1, ELP2, ZNF512B, PFN2, GNPDA1, ZCCHC14, CERS5, ZNHIT6, WDR25, UBR5, PPP2R1B, TP53INP1, CYTH3, POM121C, LHX6, USF3, RHBDD1, SMIM11, SORL1, BMAL1, WWP2, CLIC4, SNX18, RASD1, NXT2, ABL2

Column: 41598_2018_25451_MOESM2_ESM.xlsx-Sheet1-Unnamed_6
Caption: Supplement Table S3
Genes (1115): CCP110, CDS2, MANBAL, LRBA, TRIM71, ABLIM1, RAB5B, MLLT6, COPG2, GDA, SAP130, ZNF624, FADS1, TSHZ1, EARS2, ZFP36L2, ASCC3, CEP350, POGK, CYTH2, RNF20, FBXO21, CMTM3, FOXN3, ARHGEF4, AP2A2, TXNRD1, ANAPC7, CPSF6, ACYP2, SRP9, NAA20, CAST, SYNJ1, FAM199X, ZNF566, STEAP3, TGFBR1, ABCB10, EDNRB, DNAJA4, MEGF8, TMEM260, IL27RA, GINS1, TOM1L1, SATB2, CHTF8, PSRC1, BRD2, SIX1, SPECC1L, KBTBD2, TTC31, TRIM14, PCDH7, PGP, CHD8, CEP97, NOP2, SUCO, CILK1, SLC6A6, SNX25, RGS3, GPR161, NEGR1, BIRC6, LLPH, EPB41L2, UBE2B, FLVCR1, CDC42EP3, HMG20A, HSPA13, SLC25A44, ENTPD5, CTNNB1, GIGYF1, FEN1, ABHD5, TMEM123, GPC4, SLC16A14, NCOA3, DOCK11, KCTD2, RFXAP, MTM1, ABI1, SORT1, ELAVL2, IGSF3, IPO7, GLO1, LARP1, RGMB, STOM, SESN1, CCDC85C, PGAP2, BAG4, HUWE1, LBR, ZNF827, PDE4D, BACH1, PMAIP1, DPH2, AFTPH, KLC1, RBM5, SNX27, LEPROTL1, PRRG1, ABHD17B, DPYSL2, FCHO2, MTPN, ZBTB9, PTCD1, UBR1, CEBPA, USP6NL, STOX1, TSPAN14, TRAPPC3, GLRX5, CELF2, DDX42, TAP1, PPP1CC, DENND11, UBE2J1, FBXO8, UBXN4, CALM2, KMT2A, PPAT, ZNF92, SOCS7, BRCA2, FXR1, PPIL1, CASC3, AP2B1, ANKRD26, SFXN4, NT5DC3, CLASP1, STC2, TANC2, UNC13B, MATN2, FBXO33, RAB10, ECHDC2, TXNIP, H2AZ2, RPAP2, ZZZ3, SRSF5, KIF4A, LIN9, TBC1D22B, TRAK1, SIAH1, CERCAM, POU3F2, CCDC43, NCOR1, FANCC, MRPL10, PHF8, JARID2, ABCE1, MICAL3, ADAM10, NRIP1, AFG2A, RAD21, SPRY4, CTNNA1, IL1RAP, TJP1, UBE2H, MTOR, ATF3, RRM2B, KDM2B, BAG2, LNPEP, EXOSC10, SLC35F5, TEDC2, ARFIP2, RAB30, TCF4, NR1D2, MDM2, RPS6KA1, PDZD8, CYP27C1, RIPK1, RNMT, TLX1, TTYH3, ALAD, SDHC, ATP2C1, HEXA, SMURF1, DUSP16, GYS1, ARRDC3, GOLGA1, TTK, RAP1B, CTNS, PLD2, TMEM200B, CECR2, TICAM2, PALS1, ZNF614, MBTPS2, MPP2, TIMM23, NET1, RHOA, VEGFA, NLGN1, PANK3, CEP20, HSPH1, NUTF2, GTF2E2, ARHGAP11A, NT5E, ANKRD52, RPAP3, ORC5, LRRC57, VPS26A, RANBP17, PBRM1, PAM, DCUN1D3, TMX2, MGA, HOXB9, LYSMD3, TSC22D1, TMEM177, FNIP1, SLC41A2, TBC1D12, KMT2C, GPR85, SLC39A9, UTRN, KMT5A, SDHB, PURB, ZNF37A, LEPROT, FNIP2, AP1G1, LDLRAD3, RBL2, LRRC8C, RAB5IF, MEF2D, MYO1E, WDR37, KDM1B, HNRNPH3, UBE2L6, RPS6KA3, PAFAH1B2, FZD6, ZEB1, VEZF1, PRKAR2A, TBP, SMARCC1, C1orf21, EFNA4, IPPK, DNMT1, THAP11, COL4A3, UBR5, CETN3, TMEM115, ABRAXAS2, QRICH1, RAB11A, EGLN3, POLR3G, SNRNP40, IRAG2, CREB1, SRSF11, ANKRD28, LMTK2, RHOU, CROT, SORL1, IL15, FYCO1, DDX17, TFPI, CRY2, ATOSA, LYRM2, AAGAB, CPNE3, KATNBL1, GMFB, ZKSCAN5, STAG1, PLK3, POGLUT2, ACP1, C8orf76, YWHAG, ZNF230, TMEFF1, ZBTB4, CUL3, NCEH1, TNFRSF21, ULK2, FKBP4, PSEN1, CSNK1G3, SKIDA1, MYO10, EBP, HECW2, SREK1IP1, TOGARAM1, TNS3, CLDND1, ZNF607, ZNF207, VTI1B, KCNH5, DDX3X, AKIRIN2, ADAMTS1, GAS7, CCDC88A, STEAP2, SLC2A1, BCLAF1, PLOD1, CORO2A, SMYD4, NIPSNAP3A, WASF1, FNBP1L, ADAM22, BCL9, TRIO, CUEDC1, C5orf22, DAB2, GADD45B, RIPK4, TMED3, MED13, LONRF1, RB1, TBC1D14, ZCCHC3, ADCY6, CLOCK, ANK2, CANT1, POPDC1, SH2B1, SPCS3, RC3H1, ABCC4, CREB3L1, ANKRD10, NUAK1, SNTB2, SLC66A3, FBN1, ZFYVE26, SLC45A4, BMP2, ZBTB41, TULP4, MMS19, JADE1, MLKL, HSPA4L, ZNF623, EHD1, MORC3, NCKAP1, UBAP1, RPS27A, RALA, DAAM1, KIF1B, EFCAB6, NFE2L2, DDX6, SINHCAF, SETD6, AREL1, ECT2, MTCL2, SHROOM3, FCRLA, CA13, ATP6V1G1, NAB1, INSIG2, ZNF714, SCRN1, GEM, ZNF35, NKX3-1, CCN1, UBE2D2, ARL15, EIF3J, NSD3, HK2, EPS15, ZNF8, NACC1, TAOK1, FHIP2A, FUBP1, WEE1, CYP2U1, ANKFY1, GET1, RABIF, BAZ1B, HECTD2, FBN2, IRF2BP2, ADCY7, DDX46, NETO1, TIMM17B, SLC30A5, RAB15, SLC38A2, ATP11A, LUZP1, PHYKPL, VLDLR, PPP2R3A, C11orf52, PPP1CB, ZNF430, LRRC17, GNL3L, MARK1, SYNCRIP, ZNF557, PAK1IP1, NEK9, ZKSCAN1, VEGFB, B4GALT1, WBP1L, CDK16, TMEM259, ITPRID2, LCOR, HDAC4, SRP14, SPRED1, IQCH, SLC22A23, SUDS3, MRPS10, RPL4, CAMK2N1, PARD6B, KIAA0040, ACSL1, CD44, ELOVL5, UBE2E1, BRD8, DCDC2, ST3GAL6, CUL1, KCTD12, EYA2, KCTD21, HS2ST1, TM7SF3, NDRG3, SLC16A1, HEY2, KIAA0232, NCSTN, RDX, RLIM, TMC6, EHMT2, MAN1A2, TENT4A, GPR63, NLK, DICER1, NONO, BAZ2B, NEDD4, NIN, FZD3, UGT8, BLTP1, RPL13, SBNO1, PAPOLG, TMX1, NMT1, B3GALT6, PDE7A, SETD2, MRPL43, RNF217, APTX, DNM3, RNF115, TENT4B, BCL7A, C6orf47, SERPINB1, CMTM6, ABCC2, MCTP2, FECH, CMTM4, ASF1A, RHNO1, BMPR1A, THOC1, PDZD11, MBLAC2, CTCF, SH2B3, SLC68A1, WNK4, FBXO45, CAMTA1, NTN4, PHF6, HOPX, ARHGAP19, LIMD1, CAPZB, MATR3, NCBP2, SLC25A4, NRXN3, BRAP, NUP62, PPP1R12A, PPM1K, OGDH, CCNE2, NIPAL4, NDUFB5, MTCH2, MYCBP2, PITPNB, DYNC1LI2, UBLCP1, TXNL1, TSPAN12, TMEM67, ZBTB10, AP1AR, RAPGEF6, GALNT7, ITGA1, BTF3L4, YES1, COG3, SC5D, PKM, KLHL15, CSNK1E, COL4A2, CAPN1, MKRN1, PTPN11, USP24, C6orf62, KCTD3, DHX40, SACM1L, STAT1, HDAC3, OSBPL8, APOLD1, NIPAL3, GLI3, NRP2, NAA15, SGPP1, RFX7, ATG14, RBM39, ASH1L, HNRNPM, GAB1, PODXL, KLF6, HEG1, MTUS1, AARS1, KIF20A, SUZ12, EMC7, RBM41, GIT1, SHMT1, NIFK, CEP63, SH3GL2, SGK1, CRKL, EDEM1, PPM1D, IGFBP5, LRRC8D, FERRY3, EPC2, PTP4A2, RPS16, CEP170, MEX3C, SCMH1, EEIG1, RBM25, TMEM167A, GK, PRPF3, ZNF770, RNF2, TNIK, ADAMTS6, NUCB2, PFN2, MYH9, CD47, CLTC, PAFAH1B1, PTPRC, KYAT3, ZDHHC21, GLUL, HELLS, PABIR2, RBM4, MYO9B, TYRO3, ZNF652, YTHDC2, KCNJ2, PRKAR1A, CELF1, GPD1L, LDLR, IQCK, TCERG1, B3GNT2, ZNF512, KAT2B, LTAP1, NFATC2IP, RHOBTB3, SRSF4, GALNT6, CDKN2AIP, PKIA, TIPARP, DESI2, PALM2AKAP2, DHFR2, ERLEC1, EIF4G2, USP25, PLEKHA3, ITSN1, OSBPL3, NEK7, CREM, GNG5, ADRA2A, DDX60, ZEB2, ZNF585A, DCTN4, CYB5D1, CDKN3, NME4, PTPN23, RCOR3, CTSF, RSAD1, SLC6A8, EPB41L4B, TRIM2, ARIH1, MMD, MMGT1, NID1, RP2, NUFIP2, SRCAP, PPP1R13L, BTBD7, SNX12, TBCA, VEGFC, PRELID3B, NREP, ORC2, BNIP2, TAGLN2, CCT2, STAT2, DPY19L1, ERCC4, SUGP2, TPGS2, GNPTAB, FOXN2, IFFO2, OXR1, CASP3, GBF1, GLYR1, SPECC1, ABCA1, DPYSL3, ANKRD17, NFYA, ASB7, CIPC, RPP30, TSC22D2, LARS2, RABEPK, CDK6, SRSF2, MAT2A, PCGF5, MECOM, ARMC7, PIP4K2C, SETD9, FBXO11, PTN, DIP2C, CBLL1, POLE3, YWHAE, PTPN1, AEN, SSH2, MOAP1, UFM1, KLHL5, WDR33, CALU, SLC25A46, RNF138, ZNF800, SYAP1, POGZ, GLE1, FCHSD2, IGF2BP1, PLOD3, KLF5, ANAPC15, PRPS2, ERBIN, SAT1, SMAD9, ABITRAM, CHMP4C, DNMBP, NFIB, PATL1, KLF9, IL1A, MRPS18C, ING3, SYDE2, EID2B, HDHD2, KATNAL1, ITGAV, ERP44, NR3C1, GUF1, HDGFL3, HNRNPUL1, TFRC, SGSM3, CYB561D1, REV3L, NCOA1, SRD5A1, BRCA1, CHMP7, AGPAT5, TMEM120B, STRN3, DCUN1D4, TEAD1, CCDC32, MOB3A, ZKSCAN4, NFAT5, CDK8, C14orf119, KDELR2, CNOT6, DDHD2, RPSA, HPRT1, FAM120A, SLC24A1, TRMT61B, MIER3, MAP3K13, BCL11A, TLCD3A, RNF220, GABARAPL1, SH3D19, BATF3, ATP11C, DNPH1, VCPIP1, BLZF1, JAG1, PAX9, PRDM1, NAF1, MAL2, INTS9, JAZF1, RNF10, NUCKS1, PBX2, ZSWIM6, LMNB1, PTCD3, RBBP4, API5, ZNF512B, PIGT, ZNF367, MINAR1, PHACTR4, CHIC1, ITM2B, DDX20, SZRD1, CREBRF, JKAMP, ANKRD12, STYX, ZC3H11A, DPP9, SPRY1, REXO2, ADGRL2, INO80, FGF9, ETS1, AKAP11, TAF2, FOXP2, NLRC5, CHD4, YOD1, DHCR24, SHC4, PRR5L, MGAT1, BCL2L11, MIF4GD, SMARCA5, CD151, ANO6, SULF2, IFT52, PEDS1-UBE2V1, DPYD, RALGAPB, FOXJ3, TMEM59, GTF2H3, PDE4DIP, HINT1, TRIB1, SNX16, WAPL, CAPZA2, MAP3K8, BASP1, RBBP6, JADE3, ZNF704, RIMKLB, SSR2, THEM4, TYW1, CCNF, RETREG2, TMX4, RIC1, TAX1BP1, CDK5R1, RNF19A, PARS2, IGF1R, SMIM15, TMA7, SAMD9L, SLC35A4, YWHAQ, NSD2, SEC22C, TESK2, IL6, HDAC7, CKAP2, POLH, IFI44L, VCAN, OSTM1, LRTOMT, OTULINL, SPOCK1, CTSV, LHFPL2, PALLD, DNAJA2, SCD, MANEAL, TMEM101, ANKIB1, SLMAP, BCL2L2, HEY1, ADAM9, TROAP, TXNDC5, TMEM168, CHST15, SRSF10, E2F3, ENPP5, BAG5, PRR14L, ZDHHC17, WIPF1, MYADM, CDK12, SUSD3, ZBTB35, PPP1R3B, TENT5A, SIPA1L2, BECN1, NABP2, MB21D2, STX5, TARS3, STRN, ZBTB7A, GOSR1, SOX4, KIF3A, MCM3AP, FAT4, MTMR4, DIPK1A, TPM1, SLAIN1, LIFR, CAMLG, CCNB1, PTGFRN, PLEKHG3, TBC1D9B, WDFY3, ALDH3B1, DMTF1, SEL1L, GPATCH2, ATPAF1, PKN2, ZNF140, SPAG1, MAP7, DAG1, RNF169, SUSD6, TRIM33, TVP23B, ARNT, CDK1, WDR48, ZNF804A, RAB39B, METTL2A, FKBP10, PTDSS2, AURKA, CAMSAP2, BRD1, ZNF382, CD46, ROBO1, FKBP1B, SEMA3C, P2RX4, GPR107, ARF6, CACUL1, OGT, ABRAXAS1, UBE2A, VASH2, KLHL29, BCAP29, UBE2V2, FRAS1, OSMR, PPIE, BRPF3, MPC1, SNX2, PTBP3, LSM14B, RNF144B, ZNF460, SH3RF1, RAB5A, FMR1, PANX1, CASK, UBA6, SMARCC2, GNG12, SP100, METTL16, BROX, TP53INP1, SLF2, SBDS, OTX1, FOXP1, STON2, FANCI, NAGK, LAMP2, OAS2, SCARB2, DDX47, NFE2L1, MAP3K3, RIOK3, LAMC1, NDUFA2, PPTC7, MINPP1, CCAR1, GNPTG, THAP12, WDR54, SLC71A1, CSDE1, SMAD4, CDKN1B, TNKS2, RSL24D1, DYNLT3, TNKS, SLC33A1, CDK17, BICD2, SYMPK, CALD1, GNA13, ZYG11B, BBC3, PREP, MEX3B, MAPK1, MEGF9, POU2F1

Column: 41598_2018_25451_MOESM2_ESM.xlsx-Sheet1-Unnamed_7
Caption: Supplement Table S3
Genes (1523): IGFBP5, EPM2A, EBF4, FAM168B, CKS2, LMNB1, EPB41L3, YWHAB, SKIDA1, FNDC4, OXSR1, ZNF680, CAPRIN2, FZD6, NUDT12, CAPZA2, KIF14, WDR45B, ARHGEF12, HDGF, PSAP, HSPA4L, HOXB3, PDCD6IP, EPC2, ABHD17B, YTHDF2, ACSL3, PPP2CA, HAS3, SIRT5, SVIL, DCAF7, NFIL3, PHF20L1, NR3C2, SNAP91, AK2, ELOVL5, COA5, ARGLU1, NPEPL1, CLCN3, CS, PATZ1, IKBIP, HOXA5, SNN, UBE2K, TSPYL1, SLC38A1, CPEB1, DAZAP2, GOLM1, SLC30A6, SLF2, RAB5A, IRF2BPL, TMEM54, ZBTB18, NPC1, TMSB4X, ZCCHC2, KLF5, LYPD6, FADS2, FAM120A, ARL2BP, ZCCHC8, CADM1, PARP1, KDM6B, DIABLO, DPP9, C1D, TTC4, SEPHS1, CENPF, TXNIP, FERRY3, HOXC13, ITGA5, TRPS1, URB2, SREK1IP1, PPP3CA, FSTL5, PAX3, RAB14, LATS1, MAP4K4, KCNN2, SIK2, CEP63, AGPAT5, OPA1, USP34, TFRC, CDK17, MPHOSPH9, TM7SF3, STXBP1, KIF13A, DST, UHRF2, CDK5R1, MAX, ZFP36L1, PSMD2, SUFU, DENND4B, GMCL1, ZFYVE26, TRAM1, ADRA2A, TNRC6A, RUNX2, PLXNA3, CPT1A, JAG2, TRAK2, BCL7B, SPIN1, B3GAT2, EDNRA, HBS1L, TXNRD1, TMEM192, SNX27, IL15, PITRM1, SRSF11, DICER1, AP4E1, HYAL3, RECK, PEX5L, MRPL28, KMT2E, GPI, CZIB, DNM2, CDK6, ADNP2, DCAF12, TTC38, MACROH2A1, GBP3, PSME4, KPNA4, RGMA, CDC14A, RMDN1, MVB12B, IGDCC4, ABCD3, HOMER1, CKAP2, SAP30BP, TATDN2, NLK, RBBP8, MTMR1, GLRX5, DYNLL2, SMAD5, GFM2, CDK20, TNS3, EPHA7, RRM2B, AGTPBP1, DLL4, SYT1, CALCOCO2, CLEC4D, EPAS1, OTX1, TMED7, ESD, CENPQ, DAP, DIPK1B, TRIM8, ATRNL1, BOC, TNFRSF10C, TPM1, LZTFL1, SPON2, PRKAA1, ASIC1, SNAPIN, ATP6AP2, GDI2, SWAP70, RBAK, FANCM, SNRK, WDR26, TLX1, TSEN15, SEC23B, ARF4, RMND5A, USP22, CPA3, PPARGC1A, SLC25A44, SLC24A3, JPH3, TP53INP1, FBXO11, CYTH3, PHACTR2, PPTC7, NT5DC3, HLA-G, STX2, PRCP, KCNH8, DPPA4, ZNF462, PKIA, EPHA4, FAM89B, METTL8, MED1, MAP1B, PPP6R1, RAPGEF4, ITPK1, HTATIP2, PAFAH1B2, ORAI3, NKAP, PTPRD, SRSF1, ANKIB1, SLC22A5, GLA, MTR, LTBP1, SYNJ1, ACVR1, SETD9, CEP350, RAB1B, CEP55, TRIM45, PIGG, CFL2, TSHZ1, GPCPD1, FAM43A, GDF6, ELMO1, GCH1, ADO, FLRT3, RASSF5, SMARCD2, CLEC5A, ZNF618, PHC3, OSBPL11, KALRN, HPRT1, EXTL3, PSMD1, RNF128, ZNF804A, TIMM50, UBE2R2, CBFB, TNPO3, CR2, CLIP1, UEVLD, RAB31, HNRNPU, TIGD7, LAMA4, SLC7A5, BRK1, FCF1, MITF, TCIM, ORMDL1, NQO1, PDE5A, LRP12, PRIMPOL, PPIG, PIK3R2, GNPNAT1, PTPN4, ELP2, SATB1, PPP1R21, ALDH18A1, TET2, S1PR1, CAST, MRTFA, FAM20B, MATN3, NT5C3A, HOXD10, CNTN4, DHX15, TMEM63B, RBM18, RTN3, ADK, BAZ2B, TOMM5, ZBTB7A, H3-3A, PTPN9, USP47, MOB1B, CBX5, TERF2IP, PAPSS2, LEPROTL1, VPS45, SOS2, PHF20, TRIM14, SLC22A23, RAI14, TSG101, SMPD1, CFAP97, RBM48, FBXL16, ALCAM, MLH1, CCDC6, KAT2B, PRR5L, NTN4, BBS7, LUM, KMT5B, VOPP1, CDK1, RAB40B, UBE2D3, CHMP4B, LARP7, PCDH10, TENT5B, EPDR1, RBBP6, PNMA1, SUMF1, CDCP1, CALU, DMXL1, FRY, ST7, TSLIG3A, ARK2N, CDKN1B, KIF5C, RUNX1T1, ARLN, PDXK, PIP4P2, MDFIC, FOXN2, EIF2AK3, BCL2L13, MIOS, MTAP, RAP2A, KLF7, PPM1L, USP2, TLE1, SOX4, RERE, DDX6, BCCIP, NCS1, CPNE8, UVRAG, RASA3, LONP2, AKAP7, UQCRFS1, C12orf75, TGOLN2, CANX, LIMK2, SMYD5, NHS, DHX58, PLEKHA7, CEP192, RHOBTB1, ZC3H14, TOR1AIP1, HERPUD1, ABHD17C, PDE4B, CALM1, RIPK1, NREP, SCRN3, HSP90AA1, EGFR, CEBPB, FAM89A, SERBP1, STARD13, HIRA, SFPQ, RALBP1, MGAT4A, FMR1, TEX30, CDC25B, SLC2A12, BMP2, GMFB, NACA, RAB34, SPEN, DNAJB4, STAU1, TEAD1, GPR180, E2F7, BECN1, CRYBG3, MAF, ARID2, GOLT1B, VCF1, CALD1, DNAJC3, ACER2, ZFYVE9, PDK1, MFF, ITGB8, ARMCX6, TRIM4, RNF10, VPS54, TAPT1, PANX1, PGRMC1, CASP8, CDKN2B, PHLDB2, DUS4L, MARF1, TJP2, SIMC1, BTBD7, STRN3, MACIR, ARL1, NID1, PDIA3, H2AC4, CSF1, MBOAT2, INO80, BCL11A, DEK, CNOT6, MOB3B, GLCE, RFX7, VEGFA, KTI12, QDPR, RAB39B, RTCA, WDR59, APC, ATP2B1, TMED5, MLLT6, HECW2, ZNF468, UBE2D2, TLCD5, MYB, G3BP1, CACNB2, TACC2, DLL1, TAX1BP1, BMP6, DCP2, AKTIP, HSD17B4, UBE2D1, LMTK2, SMAD7, ABRAXAS2, SNCA, ERMP1, DPYSL5, MYBL1, SENP3, CENPO, KANSL1, DECR1, PDE8A, MOSPD1, HHEX, LETMD1, C6orf62, MAF1, WASL, GABPB2, CDIN1, RSBN1L, WNT10B, TMEM128, PAN3, FBN1, PICALM, NCOA1, MIGA2, SLC25A32, SURF4, ELAVL2, TBL1XR1, PGM2L1, PDLIM1, NAA20, USP7, DSC2, ZBTB44, CD58, ASPH, PRICKLE2, GADD45A, ARHGAP11B, UQCC4, OBI1, SLTM, DIAPH3, BMF, C5orf46, NDUFAF6, TANC1, FERMT2, SLC7A11, SNAP29, STK38, FYTTD1, UBA52, ARRDC3, COX8C, TIGD5, ETNK1, ATF5, PPRC1, MED12L, DNM3, PRKAG2, ARID3A, TANGO6, SLC35E1, MIER1, CNOT6L, PLPP3, USP1, HSPA14, C2orf68, SELENOT, NAV2, GBP1, BLCAP, SRPX, PTPRM, BLOC1S4, GATAD2B, USP6, RNF217, NRP1, PSMD14, CCND2, SP4, NIPA2, CEP170, SYDE1, ADAM17, RB1CC1, ABHD12, COX7A2L, ARSJ, HPS6, FRYL, STX16, FNBP4, DNER, NFAT5, GAPVD1, SAMTOR, IKZF1, PTER, UBAP2L, TBC1D5, SCD5, CHUK, PIP4K2C, SLC25A13, AP1G1, SH3D19, BICD2, IL17RD, MREG, ENTREP3, PTPRA, IPO5, MAGI3, LYSMD3, MTCL1, UBE4B, NPTN, SIRT4, NCLN, STAG2, CNOT4, BTBD3, RTKN, CDC42SE2, PPARG, TRIM59, ANKRD26, ABCC3, ARL5A, SNX2, FER, JARID2, ZNF175, SIRT6, ADCK1, RTN4, CCNA2, TASP1, MTPAP, MTMR4, TMEM43, TAF4, DDAH1, SELPLG, SLC2A1, NRARP, KDM5B, EXOC6, ZNF75A, TENT5A, ATXN1, TMEM50B, KLF12, LIG4, TFDP1, CNIH4, SEMA4B, VASH2, CHD1, ARF1, SFMBT1, ARID4B, BRD9, HVCN1, KDM2B, THAP11, CSK, ADAM19, HOXC8, GAREM1, SDCBP, TNFRSF21, ITSN2, FAM241B, TUBG1, TCF12, LRFN1, POLE4, KLC2, YTHDC1, NLRX1, BACH2, FAM13B, ZBTB5, RPS6KA5, ATP5MJ, PNRC2, C5orf24, DCUN1D4, NUP133, CAND1, PLIN2, MLLT1, STK38L, PHAX, MAP3K13, LSM14A, PPP2R5E, IFRD1, RLIM, APPL1, KIAA1549, BHLHE41, LY75, CPEB4, SPTY2D1, ZDHHC7, TCF4, ZBTB43, ZFHX3, KIAA1217, BCL2L2, CELF1, RORB, EFNB2, TGIF2, SECISBP2L, SURF6, PPIP5K2, RCC2, WDR20, SHTN1, TRAK1, VPS26A, HLA-DQB1, PIGS, GPBP1, ADRB1, PYGO2, MAFB, MAP7D2, ROBO1, PPP1R13L, USP31, HOXA3, KMT2C, DNAJB6, ARFIP1, PREPL, NAP1L1, TTL, UXS1, SLC2A3, UBFD1, GMEB2, ANKRD13A, C12orf76, MET, ZBED4, ATG4D, PDS5A, CNOT7, DYNC2H1, EXOSC2, MLEC, DCBLD2, CACNA2D1, OSR2, UQCRQ, PAFAH1B1, MTMR10, CAMK2N1, AHR, MPDZ, IKBKB, USP3, AACS, ITPR1, RNF139, SLFN11, LLPH, TNPO1, HIF1AN, RACGAP1, TMEM9B, FBXO30, HNRNPUL1, BAHCC1, ANXA4, DRAM1, STXBP5, OLFML2B, CHD7, TOM1L1, PAPOLA, LRP11, PDHB, METTL13, ITGA11, PTPA, MRPL9, TWSG1, PAIP2, RNF111, MTMR14, ARID1A, GGNBP2, LRCH1, LNPEP, ALG13, DYNC1LI2, PFN2, PLAA, SERPINB8, RASSF8, DYRK2, TTK, PRDM2, PPP1R9A, DNAJC24, F3, ZNF711, UHRF1, SENP6, MMP15, ATP11A, EZR, UHMK1, CPEB2, ZNF217, MB21D2, BLOC1S1, AGFG1, NDUFAF7, NUDT8, MTF1, LAPTM4A, SESN2, PIGA, FXR1, LDLR, FAM241A, TSPAN14, PRRC2C, PPME1, HTT, CDK14, SERPINE1, ULK3, CDK16, CHCHD3, RBMX, ACOT8, NRBF2, IL6ST, ASAP1, FCHO2, PPP1R10, NAB1, LYSMD2, PBXIP1, DNMT1, ANKRD40, PODXL, UBA3, TNFRSF1B, ELK3, NEURL4, CHIC1, NPEPPS, NCKIPSD, TSPAN18, JMY, CDIPT, XRCC4, KLHDC10, CEBPG, DCPH1, SCD, PHIP, AMPD3, EEF2K, PCSK6, DCP1A, RB1, MEMO1, CXCL6, SF3A2, LTAP1, BROX, NSD1, FOXF1, MDM4, NRSN2, SYT4, ERRFI1, ZNF684, PPP2R2A, VCPIP1, FLOT2, HOXD8, PTPN11, ZBTB8A, AKAP1, CDH1, NOL4L, AMER1, HLA-C, SYT16, NEUROD1, ABHD3, PTPN12, SEL1L3, SHC1, SUPT20H, MYH9, JAK1, PNPLA6, BCL7A, KCNA3, CLASP2, VPS36, PPP1R12A, NDST1, SH2B3, ING3, PIK3R3, SUN1, ZNF236, TMF1, ACP2, PIGO, SLC31A1, MFSD6, RAF1, UBE2H, RAD51, HCCS, GPN1, SIX4, C3orf52, ELAPOR2, CD69, ARHGEF11, DYRK1B, GNB5, SMARCA4, GGA2, NAA50, ENC1, MMGT1, QKI, UBXN1, NAT14, GPRC5A, CASD1, TMED3, UAP1L1, CASP7, TNF, ZNF274, ZSWIM6, FOXF2, STX7, FUT4, CLSPN, COX7B, SMARCA2, RAB10, PTGES3, DAD1, LMAN1, GTF3A, LARP4B, ACTL6A, BTAF1, PIK3C2A, AKAP11, IRS1, MTRF1L, SEC22A, PPIA, BDP1, FAM184A, USP28, VLDLR, NXPE3, MRRF, EIF4B, ABCC5, RIOX1, KLF4, DGCR2, PHF3, NAGK, HLA-B, FASTKD4, PPARD, EMG1, ZDHHC17, FJX1, SCARA3, RCOR3, CCDC71, ARFGEF1, PGAP1, ETHE1, SOX11, GSPT1, TAOK3, MTMR12, POLR3A, MASTL, CSGALNACT1, SGMS2, TXLNA, HLA-A, SSR1, USP33, UCHL5, CDK19, TMEM123, MEX3C, CBY1, ANKRD34B, SET, DKK1, BRCA2, MCM3AP, SERTAD2, CELF2, EPB41L1, GZF1, PITPNM2, SMOC1, ANGEL2, ZNF264, GPR137C, DMRTA2, CRIPT, ZNF689, SPRY2, CERS2, SREBF2, HOOK1, PRR11, MBNL2, LIPA, PPP2R1B, BRPF1, UBE2V2, NMT1, CAB39, ATG16L1, ARMCX2, PPP2R5C, PHAF1, SLC71A2, HAPSTR1, MAMDC2, CUL5, MPPED2, PSMC3IP, PRR15, SLC1A5, NMI, BCL2L11, LYSMD1, SESTD1, MTMR9, SNX16, ULBP1, MRTO4, RC3H1, MXD1, CRTC3, AMBRA1, VPS37A, MANF, TMBIM1, EOGT, FKBP9, AMD1, VAV2, DDX3X, DCK, WDR82, CDK13, MGLL, TSPAN3, WDR6, SLC35F1, TGFBR1, TAGLN2, LIG3, UBE2O, NUAK1, SCAF11, ABCB7, BTN2A1, NAA15, TMEM135, CR1L, BRI3, HMCES, CLOCK, PTPN14, DIAPH2, LAMP2, ETV1, HEATR5A, TJP1, OTUD5, TAF4B, E2F3, BAZ2A, ZC3H12C, DSTYK, RAB24, KIT, VPS13A, MAP3K9, SYNM, MAP3K4, RAD51B, FOXK2, MAPK6, STX11, C1GALT1, COL4A1, MACO1, GAS1, CLCN6, XPNPEP3, PABPC4L, TMEM165, CTSA, KLF3, TRMT10A, ACP1, SBF2, ADAMTS5, G3BP2, PCSK9, FBXL19, TIMM17A, CDS1, USP4, KPNA1, RGS12, AGO1, AMMECR1, LIPT2, RORA, B4GALT5, EPB41L5, PARVA, WASHC2C, WTAP, STX3, DNAJC16, USB1, FGF2, NABP1, SMC3, TMEM183A, ATG14, UBR3, RPUSD3, ANKRD11, PSMD9, NOP56, POU3F2, MIF4GD, CLDND1, SP3, TNRC6B, NDUFS4, CAV2, CSNK1E, DYRK1A, NPAT, TBP, MRPS27, DENND6A, PIK3R1, IRF4, RBFOX2, GPSM2, STX12, SLC4A7, RCBTB1, PFKFB2, XXYLT1, NOLC1, ARMC10, TMEM177, ZNF614, CD276, MOSPD2, NT5E, PDE4DIP, B4GALT6, BICRA, CCL1, RAP1A, BIRC6, RUBCN, HEY2, HES1, CHD9, UROD, GPATCH8, ZDHHC6, SACS, USP48, SLC67A2, KLHL18, CHPT1, BTBD10, RICTOR, HIVEP2, ADPRH, ARSK, RNF38, MAT2A, SLC44A1, VSIG10, SLC71A1, APBB1, STX6, SLF1, RBM25, CREB3L2, TGFBR2, EVA1C, MBP, CYB5R4, ZDHHC23, C2CD5, C8orf34, MYNN, MAPK9, VTI1B, KBTBD2, DEDD, EPS15, PLCB1, TMSB10, FBXO33, ANKRD13C, PDXDC1, PTPRG, CAT, EFR3A, HPS5, NCEH1, KLF6, NFYA, SMAD2, KAT6A, RNF44, ZNF544, PKD2, TIMM23, DCAF8, VPS16, PTHLH, REEP3, ACTG1, SPG21, PHF14, DLG3, RNF145, TAF5L, MARK1, ENPP5, TSC22D2, SMS, AGO4, PHACTR4, HSPA8, ZEB2, TPP1, SKP1, RAB11FIP1, MMD, ZNF800, CEP164, ADGRL2, PPP1CB, PDE3B, ISY1, SOCS3, ARID1B, KMT2A, STIM2, MNT, VMP1, EMC1, PTEN, TNRC6C, FBXW11, HMGA2, DNAJB12, ARHGEF39, MAP2K1, SLC26A4, SLC16A10, TENT2, FAM91A1, NUP58, NECAP1, MAFG, SNIP1, TBC1D8, MTSS2, LMBRD1, ZMAT3, HECA, MPP2, NIPBL, PDS5B, SLC36A1, TRIM37, L2HGDH, PRNP, RGL1, GNS, ESCO2, SGMS1, CAP1, EIF4H, ABL1, SNX10, DCDC2, TSC22D1, EMP1, TNIP2, JOSD1, NELL2, COL7A1, LCLAT1, TBC1D10B, COX5B, DDX23, LRP2BP, TUBGCP3, ABHD10, TRIM23, ACSL4, DPYSL2, CAAP1, RAB12, WDR19, FAM161A, FZD5, GNPTAB, NPTX1, ZEB1, SNRPD1, SPRYD7, SLC38A2, CCDC68, ANKRD29, SHOC2, USP38, PLEKHB2, LBR, PIK3AP1, UBE2W, DARS1, CTTNBP2NL, PSMB2, MRPS25, SIRT7, SCML2, OTUD4, TSC22D3, BACH1, CBLL1, DNAJA3, IRF2BP2, MAP4, LDLRAP1, FASTK, NKTR, NCKAP5, C21orf91, SEMA3E, SIK1, PALS1, MAPK1IP1L, ARL8B, RHOT1, PDE4D, NAA30, UBE2G2, ICE2, KIAA0232, ITPRID2, NUS1, NOL4, CAMKK1, SEC24C, SOX12, BRWD3, BAHD1, ARL6IP1, PSEN1, WDR47, DPY30, USF1, TUBGCP4, PLCL2, BASP1, TGFB2, ANKRD52, ZC3H12A, SH3BP5, KLHL5, RALY, UBN2, AP1G2, STYX, DUSP1, PIK3CA, HSD17B11, MTMR6, UBQLN1, FBXO28, CRY1, GCLC, ATP2A2, E2F1, BEX3, ANKRA2, SPIRE1, PARPBP, ABHD14B, RALGAPB, ZBTB35, ARPP19, OGT, PEA15, ACVR2B, PDE3A, HM13, FAM234A, SDC1, ERBIN, EHBP1, NF1, RELCH, CCT2, NUMB, ZNF594, MALSU1, SC5D, HSP90B1, CD83, BTG3, DPP8, PHF8, LTN1, EP300, STAG1, LRRC41, ASAP2, SRPK2, TTC32, ABLIM1, RBM24, GABPB1, SZRD1, SYNCRIP, PPP4C, TMEM170A, PLA2G15, WASF3, EIF4G2, SLMAP, CYFIP2, GLG1, CDON, XPO5, AHDC1, TEX2, HIF1A, DUSP8, TAF9, DENND4C, ARL4A, PMS1, PDE7A, GLIPR2, TES, SRSF2, ZNF317, SYBU, TIMMDC1, ABCA1, ERLIN1, UBAC1, SEC23A, TOMM70, RHOBTB3, ARSB, MLLT10, HUWE1, R3HCC1L, SOS1, PISD, SFRP2, NUFIP2, TRAPPC10, HCFC2, DKK3, CCT6A, SLAIN1
